Gene lists read by software from the paper's tables and supplementary files (Rummagene). Names were converted to human gene symbols, whatever the organism studied; row order is not kept.

Genes (721): ACAA2 ACAT2 ACSL3 ACSS2 ACTR3 ADIRF AGPAT2 AGR2 AGR3 AGTRAP AHNAK AKR1B1 AKR1C1 AKR1C3 ALDH1A1 ALDH3A1 ALDOA ALDOC ALG5 ANAPC13 ANG ANP32A ANXA1 ANXA10 ANXA11 ANXA13 ANXA2 ANXA3 ANXA4 AOC1 AP2M1 APEX1 ARF4 ARF5 ARF6 ARHGDIA ARL2 ARLN ARPC3 ASCL2 ASPH ASRGL1 ATF4 ATF7IP2 ATG5 ATP1B1 ATP1B3 ATP5F1A ATP5F1B ATP5F1C ATP5MC3 ATP5PB ATP5PD ATRAID B2M B3GNT7 BAD BAG1 BBLN BCAS2 BCL2L1 BLVRB BMP4 BNIP3L BRD2 BRI3 BRK1 BTG1 BUD23 C11orf86 C12orf75 C1QBP C1orf56 C6orf132 CA9 CACYBP CALM2 CAMK2N1 CAPG CAPN1 CAPS CAPZA1 CARHSP1 CAVIN3 CBX3 CCDC107 CCDC74A CCT3 CCT8 CD44 CD46 CD55 CD59 CD63 CD74 CD81 CD9 CDA CDC42 CDH1 CDH17 CDK2AP2 CEBPB CEBPD CEP15 CETN2 CFAP126 CFAP144 CFAP276 CFAP36 CFAP65 CFAP90 CFAP95 CHID1 CHMP1B CHMP5 CHURC1 CIB1 CIMAP3 CIMIP1 CISD1 CLDN3 CLDN4 CLDN7 CLEC11A CLIC1 CLNS1A CLU CMAS CNPY2 COMMD6 COPB2 COX5B COX7A2 COXFA4L3 CREB3 CST3 CSTB CTBP1 CTNNB1 CTNNBIP1 CTSA CTSC CTSD CTSE CTSH CTSL CTTN CWC15 CXCL16 CXCL5 CYB5A CYC1 DCAF13 DCTN3 DDAH2 DDIT4 DDOST DDX3X DECR1 DEGS2 DHCR7 DHRS7 DMKN DNAAF2 DNAJC15 DNAJC7 DNAL4 DNALI1 DNPH1 DPM1 DPYSL2 DSG2 DTYMK DYNLL1 DYNLRB2 DYNLT2B EBP EBPL ECH1 EEF1B2 EGLN3 EI24 EIF1AX EIF3E EIF3F EIF3H EIF3I EIF3K EIF3L EIF3M EIF4A1 EIF4E EIF4E2 EIF4G2 EIF5A ELAPOR1 ELF3 ENO1 EPCAM EPHX1 ERG28 ERGIC3 ERH ERO1A ERP29 ESD ETFA ETFRF1 ETS2 FA2H FABP1 FABP5 FAM162A FAM229B FAM241B FASN FCGRT FDFT1 FDPS FGFBP1 FHL2 FIBP FKBP2 FLNB FOS FOXJ1 FTH1 FTL FUT2 FXYD3 GALNT1 GANAB GAPDH GAS6 GCNT3 GCSH GDF15 GGH GLRX GLUL GNG4 GOLM1 GON7 GP2 GPI GPRC5A GPRC5C GPX1 GRN GSN GSTK1 GSTP1 GTF2A2 GTF3C6 H1-10 H1-2 H2AJ H2BC12 H3-3A H3-3B HACD3 HDHD3 HEPACAM2 HES1 HES6 HILPDA HLA-A HLA-B HLA-C HLA-G HMGB1 HMGB3 HMGCS1 HNRNPA0 HNRNPH1 HPGD HSD17B11 HSD17B12 HSD17B2 HSP90AA1 HSP90B1 HSPA1A HSPA2 HSPA5 HSPA8 HSPBP1 HSPD1 ID1 IDH2 IDI1 IER2 IER3 IFI27 IFT22 IFT57 IFTAP IGFBP2 IGFBP7 IL1R2 IMPDH2 INO80C INSIG1 INSIG2 INSM1 ISCA2 ISG20 ITGA6 ITGB1 ITM2B ITM2C JUND KCNK1 KIAA2013 KIF9 KLF5 KLF6 KLK12 KRAS KRT10 KRT18 KRT19 KRT7 KRT8 KRT81 KRTCAP3 LAMB3 LAP3 LAPTM4A LCN2 LDHA LDHB LGALS1 LGALS3 LGALS3BP LGALS4 LMAN1 LMO7 LPCAT4 LPIN1 LPIN2 LRP1 LRPAP1 LSR LYZ MAD2L2 MAL2 MALL MANF MAP1LC3A MARCKSL1 MCTS1 MCU MDH1 MDH2 MDK METRN METTL27 MFGE8 MGST1 MGST2 MGST3 MIA MID1IP1 MIMS2 MLEC MLF1 MMP28 MORF4L2 MORN2 MORN5 MRPL12 MRPL16 MRPL21 MRPL47 MRPS18A MRPS28 MRPS34 MSMO1 MSRB1 MT1F MT1X MT2A MUC1 MUC12 MUC5AC MUC5B MVD MYDGF MYL12A MYL12B MYL6 MZT2B NANS NDRG1 NDUFA10 NDUFA8 NDUFAB1 NDUFB11 NDUFB4 NDUFS5 NDUFS8 NENF NEUROG3 NFKBIA NICOL1 NME1 NMU NOP53 NPC2 NPM1 NQO1 NUDC NUDT5 NUTF2 OAS1 OAZ1 OCIAD2 ONECUT2 ORMDL2 P4HA1 P4HB PAIP2 PARK7 PCSK1N PCSK9 PDCD10 PDE4C PDHB PDIA4 PDIA6 PEBP1 PERP PET100 PFDN5 PFKP PGAM1 PGD PGK1 PHB1 PHGR1 PHLDA2 PI3 PIERCE1 PIM3 PKIG PKM PLAAT3 PLAC8 PLEKHB1 PLLP PLOD2 PLP2 POLR2H POLR2K PPA1 PPA2 PPDPF PPIA PPIB PPIL6 PPP1CA PPP1CB PPP1R14B PPP1R7 PQBP1 PRDX1 PRDX2 PRDX4 PRDX6 PRPS1 PRSS3 PRSS8 PRXL2A PSAP PSENEN PSMA1 PSMA4 PSMA7 PSMB2 PSMB3 PSMB7 PSMB8 PSMC4 PSMC5 PSMD10 PSMD13 PSMD14 PSMD4 PSMD7 PSME2 PSMG2 PTGR1 PTMA PTMS PTP4A2 PTPRF PTTG1IP QSOX1 RAB11A RAB13 RAB18 RAB1A RAB2A RABAC1 RALBP1 RAMP1 RAN RANBP1 RARRES1 RBBP7 RBCK1 RBM39 RBM42 RBP1 REG4 RGS16 RHBDD2 RHOA RHOC RNASE1 RNASE11 RNASET2 RNF128 RNF181 RNF5 RNH1 RPL10 RPL10A RPL22L1 RPL3 RPL34 RPL36AL RPP25L RPS21 RPS27 RPS29 RPS4X RSPH1 RTF1 RTL8A RTRAF S100A10 S100A13 S100A14 S100A16 S100A2 S100A4 S100A6 S100P SAP18 SAR1A SARAF SAT1 SBDS SCD SCG3 SCG5 SDC4 SDCBP2 SDHC SDR16C5 SEC11A SEC11C SEC61G SEC62 SELENOS SELENOW SERINC1 SERINC2 SERPINA1 SERPINA11 SERPINB1 SERPINB6 SET SF1 SF3B5 SFPQ SH3BGRL3 SKP1 SLC16A3 SLC25A3 SLC25A5 SLC25A6 SLC2A1 SLC35A1 SLC3A2 SLC50A1 SLC67A1 SLC75A1 SLPI SMARCE1 SMIM19 SMIM22 SMIM24 SMIM30 SMS SNRPA1 SNRPB SNRPB2 SNRPD3 SNU13 SOX4 SOX9 SPA17 SPAG16 SPCS1 SPCS2 SPINK4 SPINT1 SPINT2 SPMIP6 SPTBN1 SQLE SQSTM1 SRCAP SRI SRP14 SRRM2 SRSF3 SSBP1 SSR4 SSU72 STARD10 STK16 STMN1 SUCLG1 SULT1C2 SUMO2 SURF6 SYNGR2 TACSTD2 TAF10 TAF1D TALDO1 TAPBP TBPL1 TCEAL8 TCEAL9 TCN1 TDG TESC TFF1 TFF2 TFF3 TIMP1 TINAGL1 TKT TM4SF1 TM4SF5 TM9SF3 TMBIM1 TMBIM6 TMC5 TMED10 TMED2 TMEM141 TMEM176A TMEM176B TMEM41B TMEM54 TMEM59 TMEM61 TMEM68 TMEM97 TMSB10 TMSB15B TMSB4X TNNC2 TOLLIP TOM1L1 TOMM22 TOMM7 TPD52 TPI1 TPM2 TPPP3 TPRKB TRIB3 TRIM28 TSPAN1 TSPAN11 TSPAN6 TSPAN8 TSPO TUBA1A TUBA1B TUBA1C TUBA4A TUBB TUBB4B TUSC2 TWSG1 TXNDC17 TXNL1 TXNL4A TXNRD1 UBC UBE2C UBE2I UBE2S UCP2 UFC1 UQCRC2 UXT VAMP8 VCF2 VCP VDAC2 WDR54 WDR72 WFDC2 XBP1 XRCC6 YIPF4 ZDHHC12 ZFP36L2 ZFTRAF1 ZNF487 ZNHIT3 ZSCAN16
Column: 12920_2024_1859_MOESM1_ESM.xlsx-Table_S10-Unnamed_14

Genes (277): ACADVL ACAT2 ADD3 AFMID AGO2 AHI1 AKAP9 AKT2 ALB AMFR ANKRD11 ANKRD36 ANKRD36C ANXA2 APOA1 APOA2 APOB APOC3 APOE ARFGAP1 ARGLU1 ARL4A ASH1L ASPM ATF7IP2 ATP1A1 ATP1B1 ATP2B1 ATRX ATXN2 B2M B4GALT1 BAZ1B BCLAF1 BDP1 BOD1L1 BPTF BRD2 BRD9 BRI3 BTAF1 BTG1 C1orf56 CALCA CBS CCAR1 CCDC14 CCNL1 CCNL2 CCT5 CCT8 CDC42 CDC42SE1 CDCA7 CDV3 CEBPD CELF1 CENPF CHD6 CHDH CPS1 CSPP1 CTNNB1 CWF19L2 CYBA DCAF13 DDIT4 DDX17 DDX18 DDX21 DECR1 DEK DYNC1LI2 EIF2S3 EIF3A EIF3I EIF3K EIF4A1 EIF4A2 EIF5A EIF5B EML4 ENO1 ERLEC1 ESF1 FAM133B FMO5 FN1 FNBP4 FUS GAPDH GCC2 GGA1 GLRX5 GNL3 GOLGA4 GOLGA8A GOLIM4 GON4L GP2 GPATCH4 GPBP1 GTSE1 H4C3 HEBP2 HELLS HERC2 HNF4A HNRNPAB HNRNPH1 HNRNPL HSP90AA1 HSP90B1 HSPA4 IARS2 ID1 IGF2BP2 IGFBP5 ILF3 IMPDH2 INSR ITGA10 JPT1 KAT2A KDM5A KNOP1 KPNB1 KRT10 KRT18 KTN1 LAPTM4B LDHB LENG8 LPIN1 LRP6 LRPPRC LRRC75A LRRFIP1 LUC7L3 LYZ MDM4 MEIS2 MET MPHOSPH10 MSI2 MTDH MTHFD2L MTUS1 MZT2B N4BP2L2 NBPF10 NBPF15 NCOR1 NDUFS2 NELFCD NENF NKTR NOL8 NOP56 NPM1 NQO1 NRDC NT5C NUFIP2 NUP155 OGA PABPC1 PABPN1 PCM1 PEG10 PFDN1 PHF10 PHF14 PHGDH PHIP PKN2 PLEKHA5 PMS1 PNISR PNN POGZ POR PPIB PPP1CB PPP1R14B PPP6R2 PRDX1 PRMT1 PRP4K PRPF38B PRPF40A PRR4 PRRC2B PRRC2C PSMA7 PSMB3 PSMB6 PSMD4 PTPRS PUM3 RB1CC1 RBBP4 RBM39 RBM5 RHOT2 RIF1 RNMT RPS2 RRBP1 RSBN1L S100P SAT1 SDC4 SET SLC17A9 SLC38A1 SLC38A2 SLC6A19 SMAD5 SMC4 SMC5 SMCHD1 SNRNP70 SNTB1 SON SORBS2 SOX4 SQLE SREK1 SRSF1 SRSF10 SRSF11 SUMF2 TAF1D TAF7 TCEA1 TCERG1 TENT5A TF TFF2 THOC2 TIA1 TLE4 TNRC6B TONSL TOP2A TPI1 TPR TRA2B TRAPPC1 TSHZ2 TTC3 TTR TUBA1B TUBB4B TUG1 TUT4 UBE2G2 UBE2S UBR5 UBXN4 UPF2 URI1 USP34 VMP1 VPS13A WAC WDR6 WEE1 WSB1 WTAP XBP1 ZFTRAF1 ZNF207 ZNF37A ZNF638 ZRANB2
Column: 12920_2024_1859_MOESM1_ESM.xlsx-Table_S10-Unnamed_21

Genes (311): ACADVL ACOT13 ACP1 AFMID AGR2 AHI1 AIMP1 AKR1B10 AKR1C1 AKR1C2 AKR1C3 ALB ALDH1A1 ALG3 ANKRD11 ANXA1 ANXA11 ANXA2 APLP2 APOA1 APOC1 ARF6 ARGLU1 ARL4A ARPC3 ARPC4 ASGR1 ASPH ATP1B1 ATP5F1B ATP5F1C ATP5MJ ATP5PD ATP5PO B2M B4GALT1 BRI3 BSG C1orf56 CALM1 CALR CAMK2N1 CANX CAPZA1 CBX6 CCT2 CCT3 CCT6A CCT7 CCT8 CD164 CD63 CDC42 CDC42SE1 CES1 CHCHD1 CHP1 CISD1 CKS2 CRIPT CSKMT CST3 CTNNB1 CTSD CWC15 CYBA CYCS CYP4F3 DAD1 DDIT4 DDX17 DDX3X DEK DNAJA1 DSTN DUSP1 EEF1A1 EIF3E EIF3L EIF4A2 EIF5A EIF5B ELF3 EMC3 EMP3 ENO1 EPHX1 ERH ERP29 ESF1 ETFA FAM162A FAM50A FDPS FKBP2 FOS FTH1 FTL FUS GAPDH GDF15 GGH GLRX2 GNL3 GOLIM4 GSTK1 H3-3A H4C3 HBA2 HLA-A HMGA1 HNF4A HNRNPH1 HSP90AA1 HSP90AB1 HSP90B1 HSPA8 HSPD1 IAH1 ID1 IDI1 IER2 ILF2 ITM2B KRT18 KRT8 KRTCAP2 LAPTM4A LDHA LENG8 LGALS1 LGALS4 LRRC75A LSM3 LUC7L3 MAFG MANF MAT2A MDH1 MDH2 MGST1 MRPL32 MRPL47 MSMO1 MT-ATP6 MT-CO1 MT-CO2 MT-CO3 MT-CYB MT-ND1 MT-ND2 MT-ND3 MT-ND4 MT-ND5 MUC5B MVD MYL12B N4BP2L2 NASP NDUFB9 NDUFV2 NKTR NME1 NME3 NNMT NOC2L NOP53 NPC2 NPM1 NQO1 NT5C NTS NUCLEOLIN NUDC ORMDL2 P4HB PA2G4 PAXX PCBP2 PCMT1 PDIA6 PFN1 PGP PHF14 PHKG1 PKM PLLP PNISR PNN PON2 POP5 PPIA PPP1CB PPP1R14B PRDX1 PRDX2 PRDX4 PRPF38B PSAP PSMA3 PSMA4 PSMA7 PSMB1 PSMB3 PSMB4 PSMD4 PTGR1 PTMA PUF60 RABAC1 RACK1 RALBP1 RASSF3 RCN2 REEP5 RER1 RPL10 RPL12 RPL13 RPL13A RPL15 RPL21 RPL3 RPL7A RPLP0 RPN2 RPS18 RPS2 RPS3 RPS3A RPS8 RPSA RRBP1 RTN3 S100A10 S100A11 SAP18 SAR1A SAT1 SDHB SEC22B SEC61G SEC62 SERPINA1 SET SF1 SFN SH3BGRL3 SKP1 SLC25A6 SLC39A4 SLC3A2 SLC67A1 SLPI SNRPB2 SNRPC SOD1 SON SPCS2 SPCS3 SPP1 SQSTM1 SRPRB SRRM1 SRSF10 SRSF11 SRSF6 SSB SSR4 STIM2 SUMF2 TAF10 TAF1D TALDO1 TECR TFF1 TFPI TKT TM4SF1 TMBIM6 TMCO1 TMED10 TMED9 TMEM205 TMEM50A TMEM59 TOR1AIP2 TPM2 TRA2B TRABD TSPAN8 TUBA1C TUBB TUBB4B TXNDC12 UBB UBC UBE2C UBE2S UBE2T UGT1A1 UQCRB VDAC3 VMP1 WTAP XBP1 YBX1 YWHAE ZC3H15 ZFTRAF1 ZRANB2
Column: 12920_2024_1859_MOESM1_ESM.xlsx-Table_S10-Unnamed_28

Genes (1268): A2M AASDH ABCF3 ABHD5 ACAT1 ACOT7 ACTR10 ACTR6 ACTR8 ACYP1 ADI1 ADISSP ADM ADRM1 AFMID AFTPH AGR2 AGR3 AHI1 AHNAK AIMP1 AK1 AKAP8L AKIRIN1 AKIRIN2 AKR1A1 AKR1C2 AKT1S1 ALDH3B1 ALDOA ALDOC ALG13 ALG2 AMD1 ANAPC13 ANAPC5 ANGPTL4 ANKRD12 ANPEP ANXA1 ANXA2 ANXA2R ANXA5 APLP2 AQP3 ARF4 ARF6 ARL1 ARL13B ARL16 ARL4A ARL6IP1 ARL6IP5 ARL8B ARPC5L ARPP19 ARRDC3 ASCC3 ASNSD1 ATF3 ATF4 ATF7IP ATG101 ATG12 ATOX1 ATP1B1 ATP1B3 ATP5F1B ATP5F1E ATP5MC1 ATP5MF ATP5MK ATP6AP1 ATP6V0A1 ATP6V0B ATP6V0D1 ATP6V0E1 ATP6V1A ATP6V1B2 ATP6V1C1 ATP6V1F ATP6V1G1 ATP6V1H AUP1 AVL9 AVPI1 AZI2 AZIN1 B3GAT3 B4GALT1 BAD BAG4 BANP BAX BAZ1A BAZ1B BCAS2 BCL10 BCL6 BEST2 BET1 BEX3 BEX5 BLOC1S2 BLVRB BNIP3 BNIP3L BOD1L1 BPIFB1 BRI3 BRIX1 BRMS1 BTF3L4 BTG1 BUB3 BUD23 BUD31 C11orf58 C11orf86 C11orf96 C12orf75 C19orf33 C19orf53 C1QBP C1orf122 C1orf35 C1orf52 C3 C3orf38 C6orf136 C8orf76 C9orf85 CA9 CACYBP CALB1 CALD1 CALR CAMK2N1 CAMLG CAP1 CAPG CAPN10 CAPZA2 CAV1 CAV2 CAVIN1 CCDC12 CCDC167 CCDC82 CCDC91 CCK CCN1 CCND1 CCNH CCNI CCNL1 CCT3 CCT5 CCT6A CD44 CD59 CD70 CD74 CDADC1 CDC123 CDC26 CDC27 CDC34 CDC40 CDC42 CDC42EP5 CDCP1 CDH17 CDKN1B CDKN2A CDR2 CDS2 CEACAM5 CEACAM6 CEBPB CEBPD CEBPG CFL1 CFL2 CGGBP1 CHCHD10 CHCHD3 CHD1 CHIC2 CHKA CHMP1B CHMP2B CHORDC1 CHPT1 CHTOP CIART CIRSR CISD2 CITED2 CLASRP CLDN2 CLDN4 CLDND1 CLEC11A CLEC2B CLMB CMC2 CMSS1 CNBP COL6A1 COMMD8 COPE COPRS COPS3 COPS9 COQ10B COX11 COX17 COX20 COX6A1 COX6C COX7B COXFA4 COXFA4L2 CP CPEB4 CRBN CREBRF CRIPT CRTC2 CSNK2A1 CSPP1 CTNNB1 CTSD CTSH CTSL CUTC CYCS CYREN CYRIB CZIB DAAM1 DAD1 DBR1 DCAF13 DCBLD2 DCP1A DCTN5 DCUN1D5 DDIT3 DDIT4 DDX24 DDX39A DDX3X DDX41 DDX5 DDX55 DEDD2 DEF8 DEFB1 DENND10 DERL1 DERL2 DHCR24 DHRS7 DHTKD1 DHX29 DHX9 DLG5 DNAJA1 DNAJA2 DNAJB11 DNAJB6 DNAJB9 DNAJC12 DNAJC19 DNAJC2 DNAJC7 DNTTIP2 DPH3 DPM1 DRG2 DUSP1 DUSP10 DUSP11 DUSP12 DUSP23 DUSP4 DUT DXO DYNC1LI1 DYNC1LI2 DYNLL1 DYNLRB1 E2F6 EAPP EBAG9 EBNA1BP2 EDN1 EEF2KMT EFNA1 EGLN3 EID2 EIF1 EIF1AD EIF1B EIF2B1 EIF2B2 EIF2S1 EIF2S2 EIF3I EIF3J EIF4A3 EIF4E EIF4EBP1 EIF5 EIF5B ELF3 ELOC ELOF1 ELP5 EMC2 EMC4 EMC6 EMC7 EMC9 ENOPH1 ERBB3 ERH ERRFI1 ERV3-1 ESF1 ETF1 EWSR1 EXOSC4 EZR FABP5 FADS2 FAF2 FAM133B FAM162A FAM32A FARSB FASN FASTKD4 FBXL15 FBXO3 FBXO32 FCGBP FGFR4 FIP1L1 FKBP4 FKBP5 FLAD1 FN1 FOS FOSL2 FRAT2 FRG1 FRMD8 FSTL3 FTH1 FTL FTSJ3 FXR2 GABARAPL1 GABARAPL2 GADD45A GADD45B GADD45G GAPDH GEM GET3 GGCT GGH GGNBP2 GHITM GIGYF2 GLRX2 GLRX3 GLTP GMNN GNA13 GNB2 GNL3 GNPDA1 GOLT1A GOLT1B GPATCH8 GPBP1 GPBP1L1 GPN3 GPRC5A GPX1 GRB2 GRPEL1 GSK3A GTF2B GTF2H1 GTF3C4 H1-2 H2AC18 H2AC6 H2AC8 H2AJ H2AZ1 H2BC11 H2BC12 H2BC15 H2BC21 H2BC5 H3-3B H4C5 H4C8 HAT1 HAUS2 HBP1 HCCS HCFC1R1 HDAC3 HERPUD1 HEXIM1 HGD HIF1A HIGD1A HLA-DRA HMGA1 HNRNPA2B1 HNRNPAB HNRNPC HNRNPD HNRNPDL HNRNPH1 HNRNPH3 HNRNPU HOXA10 HOXA5 HOXB6 HPCAL1 HSBP1L1 HSD17B10 HSP90AA1 HSPA1A HSPA1B HSPA2 HSPA5 HSPA8 HSPA9 HSPBP1 HSPE1 HTATIP2 ID1 IDH3B IDI1 IER3 IER5 IFI6 IFRD1 IFT57 IGFBP3 IGHMBP2 IK IL18 ILF2 ILKAP IMMP1L IMP3 IMPA1 INSIG1 IREB2 IRF1 IRF2BP2 IRS1 IRS2 ISCU ISG15 IST1 ITGA1 ITGA2 ITGA3 ITGB1 ITGB4 JMJD6 JMY JPT1 JUN JUNB KANSL2 KCNK5 KHDC4 KIF22 KIF3A KIN KLC1 KLF10 KLF4 KLF6 KMT2E KPNA1 KPNA2 KPNA3 KPNA4 KPNA6 KRT10 KRT19 KTI12 KTN1 LACTB2 LAMTOR1 LAMTOR2 LCN2 LCORL LGALS1 LGALS3 LGALS4 LIN7A LLPH LPP LRIF1 LRP5 LRP6 LRRFIP2 LSM1 LSM10 LSM14A LTBP3 LTO1 LTV1 LUC7L LUC7L3 LUZP1 LYZ MAD2L1BP MAFB MAFF MAFG MAFK MAGEF1 MAGOH MAGOHB MALSU1 MANF MAOA MAP1LC3B MAPRE1 MARCKSL1 MAT2A MAT2B MBIP MCL1 MCM7 MCRIP2 MCTS1 MDK MECP2 MED10 MED17 MED21 MED26 MED31 MET METAP2 METTL21A METTL2A MGAT1 MGST1 MIA MICOS10 MIMS1 MKKS MLEC MLF2 MMP28 MOB2 MOB4 MORF4L1 MORF4L2 MPLKIP MRFAP1L1 MRNIP MRPL10 MRPL12 MRPL13 MRPL20 MRPL21 MRPL22 MRPL32 MRPL33 MRPL34 MRPL37 MRPL42 MRPL44 MRPL45 MRPL47 MRPL52 MRPL58 MRPS11 MRPS16 MRPS18B MRPS18C MRPS23 MRPS26 MRPS30 MRPS34 MSI2 MSN MT1A MT1E MT1X MT2A MTCH1 MTCH2 MTDH MTF1 MTFR1 MTHFD2L MTRFR MTRR MTX2 MUC1 MUC2 MUC5B MXD1 MYEOV MYG1 MYL12A MYL12B MYLIP MYNN NAA20 NAA25 NAA50 NABP2 NAMPT NANS NAPA NAXE NCBP2 NDRG1 NDUFA12 NDUFA13 NDUFA3 NDUFA5 NDUFA6 NDUFAB1 NDUFAF1 NDUFAF4 NDUFAF8 NDUFB1 NDUFB2 NDUFB6 NDUFB9 NDUFC1 NDUFC2 NDUFS2 NDUFS3 NDUFS8 NDUFV2 NECAP2 NEK4 NEU1 NFIC NFIL3 NFKBIA NFKBIB NGDN NHERF2 NICOL1 NIFK NOAZFP NOL7 NOLC1 NOP10 NOP16 NOP56 NOP58 NOSIP NPM3 NPRL2 NQO1 NR1D1 NR2F2 NR3C1 NSL1 NSMCE3 NSRP1 NT5C3A NTMT1 NUB1 NUDC NUDCD1 NUDT5 NUDT9 NUP160 NXPH4 NXT1 OAT OAZ2 OCIAD2 ODC1 OGFR ORMDL1 OSER1 OTUB1 OTUD5 P4HB PAFAH1B1 PAG1 PAIP2 PARK7 PARP14 PBDC1 PCBP2 PCMT1 PCNP PCSK1N PDAP1 PDCD10 PDIA6 PDK4 PDLIM1 PDLIM7 PDRG1 PEA15 PEF1 PELO PEPD PERP PFDN1 PFDN2 PFDN4 PGK1 PHAX PHB1 PHC3 PHF20L1 PHLDA1 PIGL PILRB PIM3 PIN4 PIP4P1 PIP4P2 PITHD1 PLA2G2A PLAC8 PLCD3 PLEC PLEKHF2 PLOD2 PLP2 PMM2 PMS2 PNISR PNN PNP POLD4 POLR1C POLR1D POLR1F POLR1H POLR2B POLR2C POLR2F POLR2G POLR2H POLR2I POLR2K POMP PON3 POP5 POP7 POR PPAN PPHLN1 PPIB PPIE PPIG PPIH PPIP5K2 PPP1CB PPP1R15A PPP1R15B PPP1R16A PPP1R1B PPP1R2 PPP2CA PPP2R2A PPP2R3C PPP4C PPP6C PPWD1 PRCP PRDX3 PRDX4 PRDX5 PRDX6 PRELID1 PRMT1 PRPF31 PRPF38A PRPF38B PRPF6 PRR14 PRR7 PSAP PSMA1 PSMA3 PSMA4 PSMA5 PSMA7 PSMB1 PSMB11 PSMB3 PSMB6 PSMB7 PSMC1 PSMC2 PSMC3 PSMC3IP PSMC4 PSMC5 PSMC6 PSMD11 PSMD12 PSMD4 PSMD6 PSMD7 PSME1 PSME2 PSPH PTGES3 PTK2 PTMA PTOV1 PTP4A1 PTPMT1 PTRH2 PYURF QTRT2 RAB10 RAB11A RAB18 RAB2A RAB5C RAB7A RABAC1 RAD51C RAE1 RAMAC RAMP1 RAN RANBP3 RAP1B RARRES1 RARRES2 RASSF1 RASSF7 RBM18 RBM22 RBM27 RBM4 RBM48 RBM4B RBM8A RBMX2 RCHY1 REG4 RETREG3 REXO2 REXO4 RFC1 RGMB RGS2 RHEB RHOB RIMOC1 RIPK2 RIT1 RLF RLIG1 RNASE1 RND3 RNF113A RNF114 RNF128 RNF139 RNF146 RNF167 RNF169 RNF181 RNF185 RNF19A RNPS1 RO60 RP9 RPA3 RPAP3 RPF1 RPF2 RPL26L1 RPL29 RPL7L1 RPP25 RPP30 RPP38 RPRD1A RPS19BP1 RPS26 RPS6KB2 RRAGA RRAGC RRAS RRBP1 RRP15 RSRC2 RSRP1 RTF1 RWDD1 S100A10 S100A11 S100A16 S100A9 S100P SAE1 SAP18 SAP30BP SAR1B SAT1 SAT2 SBDS SCAMP3 SCD SCML1 SCYL1 SDE2 SDHAF3 SDHB SEC14L1 SEC22A SEC61B SEC62 SELENOK SELENOM SELENOP SELENOS SEMA4B SENP2 SERINC2 SERPINA1 SERPINB1 SERTAD1 SETD3 SEZ6L2 SF3B4 SF3B6 SFPQ SH3GLB1 SHC1 SIAH1 SIRT7 SIX1 SKAP2 SKIL SKP1 SLBP SLC11A2 SLC12A2 SLC16A3 SLC20A1 SLC25A33 SLC25A38 SLC25A39 SLC25A53 SLC2A1 SLC35A1 SLC35A2 SLC35B1 SLC35G2 SLC37A3 SLC38A2 SLC3A2 SLC52A2 SLC6A8 SLC71A1 SLC7A6OS SLF2 SLIRP SLPI SLU7 SMIM14 SMIM15 SMIM26 SMPDL3A SNAP29 SNCG SNF8 SNRNP25 SNRNP48 SNRPA1 SNRPB SNRPB2 SNRPC SNRPD1 SNRPF SNU13 SNW1 SNX2 SOD2 SOX4 SPCS2 SPINK1 SPINK4 SPPL2A SPRING1 SPTSSA SPTY2D1 SQLE SQSTM1 SRA1 SREK1IP1 SRP14 SRP54 SRP9 SRRM2 SRRT SRSF1 SRSF11 SRSF2 SRSF3 SRSF7 SS18L2 ST3GAL4 ST3GAL5 ST7 STC1 STK16 STK17A STK24 STOM STRAP STX1A SUGT1 SUMO1 SUPT4H1 SURF2 SURF6 SYF2 SYNRG TAF12 TAF3 TAF7 TAF9 TATDN1 TBC1D23 TBCC TBCE TBK1 TBPL1 TCEA1 TCEAL9 TDG TECR TENT2 TERF2IP TESC TEX30 TFB2M TFDP1 TFF1 TFF2 TFF3 TFG TFPI TFPT TGM2 TGS1 THOC2 THOC3 TIMM10 TIMM17A TIMM22 TIMM44 TIMM50 TIMM8B TIMP2 TINAGL1 TIPARP TM2D3 TMA7 TMC5 TMCC1 TMED5 TMED9 TMEM106C TMEM11 TMEM115 TMEM138 TMEM141 TMEM158 TMEM167A TMEM183A TMEM208 TMEM218 TMEM219 TMEM45A TMEM50A TMEM50B TMEM59 TMEM68 TMEM70 TMEM79 TMSB10 TMSB4X TNFRSF1A TNRC6A TOMM5 TOP1 TPD52 TPD52L1 TPI1 TPM4 TPR TRA2B TRAPPC2 TRAPPC2L TRAPPC4 TRIAP1 TRIT1 TRMT10C TRMT112 TSC22D3 TSEN54 TSLIG1 TSN TSPAN13 TSPAN8 TSPO TTC27 TUBA1A TUBA1C TUBB TUBB2A TUBB4B TUSC2 TVP23B TXN2 TXNDC17 TXNIP TXNL4A TYW1 U2AF1 U2SURP UBA3 UBALD2 UBB UBC UBE2A UBE2B UBE2D2 UBE2D3 UBE2E3 UBE2G1 UBE2L3 UBE2V2 UBE2W UBE2Z UBN1 UBQLN1 UBXN2B UCHL3 UFL1 UIMC1 UNC119 UPF3B UQCC2 UQCC3 UQCC4 UQCRB UQCRFS1 USP14 USP8 UTP11 UTP23 UTP25 UTP3 UTP6 VAMP2 VAPA VCAN VCF1 VCPIP1 VDAC2 VIM VMA22 VPS26A VPS35 VSTM2L VTA1 WASHC5 WBP11 WBP2 WBP4 WDR45B WDR46 WDR54 WDR74 WDR83OS WEE1 WHR1 WSB1 XBP1 XPA XPC XPOT XRCC6 XRN2 XTBD1 YAF2 YBX1 YBX3 YIPF4 YPEL3 YPEL5 YRDC YTHDC1 YTHDF2 YTHDF3 YWHAH ZBTB11 ZBTB43 ZC3H12A ZC3H15 ZC3H3 ZCCHC10 ZDHHC7 ZFAND2A ZFAND5 ZFP36 ZFP36L1 ZFP36L2 ZG16B ZKSCAN1 ZMAT2 ZMYND8 ZNF207 ZNF226 ZNF227 ZNF230 ZNF263 ZNF281 ZNF326 ZNF394 ZNF419 ZNF420 ZNF544 ZNF593 ZNF622 ZNF644 ZNF669 ZNF830 ZNF84 ZNF844 ZNHIT2 ZNHIT3 ZRANB1 ZRSR2 ZSWIM7
Column: 12920_2024_1859_MOESM1_ESM.xlsx-Table_S10-Unnamed_35

Genes (980): AAK1 AAMDC ABCF1 ABHD12 ACP1 ACTG1 ADAM17 ADISSP ADRM1 AFMID AGR2 AHNAK2 AIMP1 AIP AK2 AKR1B1 AKR1C1 AKR1C3 ALB ALDOA ALG3 ALKBH2 AMBP ANAPC11 ANP32A ANP32B ANXA2 AP2S1 APOC1 APOL1 APOO APPL1 APRT ARF3 ARF4 ARGLU1 ARL16 ARL3 ARLN ARPC3 ARPC4 ARPC5L ATF4 ATG101 ATG12 ATOX1 ATP1B1 ATP5F1C ATP5F1D ATP5F1E ATP5IF1 ATP5MC1 ATP5MC3 ATP5ME ATP5MF ATP5MG ATP5MK ATP5PD ATP5PF ATP6V0B ATP6V0E1 ATP6V1E1 ATP6V1F ATP6V1G1 AUP1 AURKAIP1 AVPI1 AZGP1 B2M B4GALT1 BACE2 BANF1 BCAP31 BCL2L12 BEST1 BEX3 BHLHE41 BID BIK BIRC3 BIRC5 BLOC1S1 BNIP3 BOLA3 BORCS7 BRD2 BRI3 BRI3BP BSG BST2 BTG1 BUD23 BUD31 BZW1 C11orf58 C12orf57 C12orf75 C19orf53 C1orf35 C1orf56 C3 C4BPB C8orf33 CA12 CA9 CACYBP CALM1 CALM2 CALR CAMK2N1 CAMTA1 CARHSP1 CAV1 CBR1 CBX1 CCDC107 CCDC12 CCDC124 CCDC25 CCDC59 CCDC85B CCL20 CCND1 CCNI CCNQ CCT2 CCT4 CD151 CD163L1 CD320 CD59 CD63 CD74 CD81 CDC37 CDC42 CDC42SE1 CDCP1 CDK11A CDK4 CDKN2A CDKN3 CEBPB CEBPD CEBPG CENPF CENPM CENPN CENPV CES1 CETN2 CFAP119 CFL1 CHCHD1 CHCHD2 CHCHD7 CHI3L1 CHMP1B CHMP2A CHMP2B CHRDL2 CHTOP CIAO2B CIB1 CIRBP CISD1 CITED4 CKLF CKS1B CKS2 CLDN2 CLDN3 CLEC2B CLEC2L CLPP CLTA CLU CMSS1 CNIH4 CNN3 COA1 COA6 COL6A1 COMMD1 COMMD3 COMMD4 COMTD1 COPE COPS6 COPS9 COX14 COX16 COX19 COX4I1 COX5B COX6A1 COX6B1 COX6C COX7A2 COX7B COX7B2 COX7C COX8A COXFA4 CPD CPNE3 CPS1 CRACR2B CREB3L3 CRIP2 CSN3 CSNK2B CST3 CSTA CSTB CTNNB1 CTSC CUTA CXCL1 CYB5A CYB5B CYC1 CYCS CYSTM1 DAD1 DAP3 DBI DCTPP1 DCXR DDIT3 DDRGK1 DDT DDX18 DDX24 DDX27 DDX39A DERL1 DGUOK DHPS DHRS3 DMAC1 DMBT1 DNAJA1 DNAJB1 DNAJC1 DNAJC2 DNAJC4 DNAJC8 DNMT1 DNPH1 DPM2 DPM3 DRAP1 DSTN DYNLL1 DYNLRB1 EBNA1BP2 EBP ECH1 ECHS1 EDF1 EEF1A1 EEF1D EEF1E1 EEF2 EFNA1 EGFR EIF1 EIF1B EIF2S2 EIF2S3 EIF3E EIF3J EIF3K EIF4A1 EIF4EBP1 EIF5 EIF5A EIF5AL1 EIF5B EIF6 ELF3 ELOC EMC3 EMC7 EMP3 ENO1 ENY2 EPRS1 ERGIC3 ERH ERP29 ERRFI1 ESF1 EXOSC5 FABP5 FAM133B FAM162A FAM174C FAM50A FAU FDCSP FDPS FIS1 FKBP11 FKBP3 FLAD1 FN1 FNDC4 FRG1 FSCN1 FTL FXYD2 FXYD5 FYRD1 FZD4 G0S2 GABARAPL2 GADD45A GADD45B GADD45GIP1 GAGE2A GAMT GAPDH GCHFR GET3 GGCT GINS2 GLRX GLRX2 GNG11 GNG5 GPATCH4 GPRC5A GPX1 GPX4 GRN GRPEL1 GSTM3 GSTO1 GTF2A2 GTF2H5 GUK1 H1-2 H2AC18 H2AC6 H2AZ1 H2BC12 H2BC5 H3-3A H3-3B H4C8 HACD3 HCCS HCFC1R1 HDDC2 HES1 HES4 HIGD1A HILPDA HINT1 HLA-A HLA-B HLA-DQB1 HMGB1 HMGB2 HMGN2 HMOX1 HNRNPA2B1 HNRNPA3 HNRNPD HNRNPDL HNRNPH1 HNRNPK HNRNPU HP HSBP1 HSBP1L1 HSD17B10 HSP90AA1 HSP90AB1 HSP90B1 HSPA1A HSPA8 HSPB1 HSPBP1 HSPD1 HSPE1 HYI IAH1 IDH3B IDH3G IER2 IER3 IER5L IFI27 IFI27L2 IFI6 IFITM2 IFITM3 IFT22 IFT25 IGFBP3 IL32 IL33 IMP4 IRF2BP2 ISG15 ISOC2 ITGA3 ITGA5 ITGB1 ITPA IZUMO4 JPT1 JTB KDELR2 KMT2E KMT5A KRT10 KRT18 KRTCAP2 LAGE3 LAMTOR2 LAMTOR4 LCN2 LDHA LGALS1 LGALS4 LMAN1 LRMDA LRP1 LRRC75A LSM3 LSM4 LSM7 LY6E LYAR LYZ MAD2L2 MAGOH MALSU1 MANF MAP1LC3A MAP1LC3B MCL1 MCTS1 MDH1 MDH2 MDK MDM4 MEA1 MED10 MED19 MED31 METTL26 MGST1 MGST3 MICOS10 MICOS13 MIF MKNK2 MMP24OS MNS1 MORN2 MPC2 MRPL12 MRPL13 MRPL18 MRPL20 MRPL21 MRPL22 MRPL23 MRPL24 MRPL27 MRPL32 MRPL33 MRPL4 MRPL41 MRPL47 MRPL52 MRPL58 MRPS11 MRPS14 MRPS15 MRPS18C MRPS21 MRPS23 MRPS25 MRPS26 MRPS33 MRPS34 MRPS6 MRPS7 MSMO1 MT1A MT1E MT1F MT1G MT1X MT2A MTIF3 MTPN MTRFR MTX1 MUC1 MUC12 MUC5B MUC6 MYDGF MYL12A MYL12B MYL6 NAA10 NAA20 NAA38 NAA50 NANS NAXE NCBP2AS2 NDRG1 NDUFA1 NDUFA11 NDUFA12 NDUFA13 NDUFA2 NDUFA3 NDUFA6 NDUFA8 NDUFAB1 NDUFAF2 NDUFAF3 NDUFAF4 NDUFB1 NDUFB10 NDUFB11 NDUFB2 NDUFB3 NDUFB4 NDUFB6 NDUFB7 NDUFB9 NDUFC1 NDUFC2 NDUFS3 NDUFS4 NDUFS5 NDUFS7 NDUFS8 NDUFV1 NDUFV2 NDUFV3 NEDD8 NFKBIA NHP2 NIT2 NMB NME1 NME1-NME2 NNMT NOP10 NOP16 NOSIP NPC2 NPM1 NPM3 NQO1 NQO2 NR4A1 NSA2 NSRP1 NTMT1 NUCB2 NUCKS1 NUCLEOLIN NUDC NUDT1 NUDT11 NUDT5 NUPR1 NUTF2 NXT1 OAZ1 OCIAD2 OLFM4 ORAI3 ORM1 ORM2 OSER1 OST4 P4HB PA2G4 PABPC1 PAFAH1B3 PAIP2 PARK7 PARP1 PARP11 PAWR PAXX PCLAF PCMT1 PCNP PDCD5 PDIA3 PDIA4 PDRG1 PDXK PDZK1IP1 PEBP1 PEMT PET100 PF4 PFDN2 PFDN4 PFDN5 PFDN6 PFN1 PGAM1 PGC PGK1 PGP PHB1 PHLDA2 PHPT1 PI3 PIGR PIN1 PIN4 PKM PLIN2 PLP2 PMAIP1 PMF1 PNISR PNPLA3 POLD4 POLE3 POLE4 POLR1F POLR1H POLR2E POLR2G POLR2H POLR2K POLR2L POMP PON2 PPA2 PPDPF PPIA PPIB PPP1CB PPP1R14B PPP1R15A PPP1R16A PQBP1 PRDX1 PRDX2 PRDX4 PRDX6 PRELID1 PRMT1 PRODH PRRC2C PSAP PSIP1 PSMA1 PSMA4 PSMA5 PSMA7 PSMB1 PSMB11 PSMB2 PSMB3 PSMB6 PSMB7 PSMB9 PSMC3 PSMC4 PSMC5 PSMD4 PSMD7 PSMD8 PSME1 PSME2 PSMG1 PTGES3 PTMA PTTG1 PTTG1IP QSOX1 QTRT1 RAB11A RAB13 RAB2A RAB5IF RAC1 RALA RALY RAN RANBP1 RARRES2 RBIS RBM39 RBM8A RBX1 REXO2 RFXANK RHEB RHOB RNASEH2A RNASET2 RNF114 RNF181 RNF5 RNMT ROMO1 RP9 RPL21 RPL22 RPL22L1 RPL31 RPL36 RPL36AL RPL38 RPL39 RPS19BP1 RPS24 RPS27A RPS27L RRBP1 RRP15 RSBN1L RSL24D1 RSRC1 RSRC2 RTRAF S100A10 S100A11 S100A16 S100A6 S100A8 S100A9 SAA1 SAA2 SAP18 SAR1A SAT1 SAT2 SCAMP3 SCAND1 SCD SCNM1 SCUBE1 SDC4 SDHB SEC11C SEC61G SEC62 SELENOH SELENOK SELENOM SELENOP SELENOS SERBP1 SERF2 SERINC2 SERPINA1 SERPINA11 SERPINE2 SERTAD1 SET SEZ6L2 SF3B2 SF3B5 SF3B6 SFN SKP1 SLC25A26 SLC25A39 SLC2A1 SLC38A2 SLC3A2 SLCO4A1 SLIRP SLPI SLTM SMARCA4 SMIM13 SMIM26 SNRPA SNRPA1 SNRPB SNRPB2 SNRPC SNRPD1 SNRPD2 SNRPD3 SNRPE SNRPF SNRPG SNU13 SOD1 SOD2 SON SOX4 SPATS2L SPCS1 SPCS2 SPINK1 SPINK4 SPTY2D1 SQSTM1 SREK1IP1 SRI SRM SRP14 SRRM1 SRRM2 SRSF10 SRSF11 SRSF6 SRSF7 SSB SSBP1 SSR4 SSRP1 ST13 STARD10 STC1 STMN1 STUB1 SUB1 SUCLG1 SUMF2 SURF2 SVIP SYAP1 SYF2 TAF1D TAF9 TAGLN2 TALDO1 TAX1BP1 TBCA TBCB TCEAL4 TCEAL9 TCOF1 TDG TECR TES TFF2 TFF3 TFPI2 TGM2 THOC7 TIMM10 TIMM13 TIMM44 TIMM50 TIMP1 TK1 TKT TMA7 TMBIM6 TMC5 TMCO1 TMED4 TMED9 TMEM106C TMEM120B TMEM123 TMEM126B TMEM134 TMEM141 TMEM147 TMEM160 TMEM219 TMEM258 TMEM45A TMEM50A TMEM54 TMSB4X TNFRSF12A TNRC6B TOMM5 TOP1 TOR1AIP2 TP53 TPI1 TPM1 TPM3 TPRKB TRA2A TRA2B TRAPPC2L TRAPPC4 TRMT10C TRMT112 TSPAN8 TSPO TSTD1 TTC1 TUBA1B TUBA1C TUBA4A TUBB TUBB4B TUFM TXN TXNDC17 TXNL1 TXNL4A TXNRD1 TYMS U2AF1 U2SURP UBA52 UBB UBC UBE2A UBE2B UBE2D3 UBE2K UBE2L3 UBE2M UBE2S UBL5 UBR4 UBXN1 UBXN11 UFC1 UFD1 UGP2 UPF3A UPF3B UPP1 UQCC2 UQCC3 UQCC5 UQCR10 UQCRB UQCRFS1 UQCRH UQCRQ UROD UXT VAMP8 VDAC1 VEGFA VKORC1 VPS28 VPS29 WBP4 WDR83OS WFDC2 WFDC3 WTAP XBP1 XRCC5 XRCC6 YAF2 YBEY YTHDF2 YWHAB ZBTB38 ZC3H15 ZFAND2A ZFAND5 ZFP36L1 ZFP36L2 ZFPL1 ZMAT2 ZMYND8 ZNF428 ZNF581 ZNF593 ZNRD2
Column: 12920_2024_1859_MOESM1_ESM.xlsx-Table_S10-Unnamed_42

Paper: PMC11036587 (part 2 of 2)
